Source: Rummagene, which extracts columns of genes from supplementary tables. Genes are given as human symbols even where the study used another organism, and not in the table's order.

Genes (20): DHX36, HPRT1, IFI16, MAVS, RIGI, EIF2AK3, IRF7, IFIH1, MT-ND6, CXCL10, IFI27, IFI44, IFIT1, STING1, IFI44L, ATF6, TLR3, ISG15, CNBP, MT-ND1
Column: 41467_2024_45535_MOESM1_ESM.pdf-2-Name

Genes (5): MT-ND6, ACTB, MT-ND5, RIGI, CXCL10
Column: 41467_2024_45535_MOESM1_ESM.pdf-3-Unnamed_0

Genes (312): MKLN1, ATG12, WDR11, RETSAT, PLCL2, ZNF440, MIER3, SMARCA2, L3MBTL1, SEC14L5, ZNF43, HMGCR, SPATA6, DBNDD1, PNISR, PABPN1, NRK, MVD, BCHE, IDI1, SGSM2, TNFSF10, PDPR, ZNF266, MC4R, SEMA3F, SQLE, ERICH5, TSHR, SEPTIN8, ZFC3H1, LRP11, USP9Y, TOGARAM1, MAGEE1, ACSL3, GDF5, NPR2, HSPA4L, VPS50, TAB3, CSGALNACT1, RAB11FIP4, OGN, FEM1C, CD82, MAN1A2, RAB3GAP1, VSTM4, PIK3IP1, CLK1, C1orf21, SCD, QPRT, MAN2A2, ZNF92, MFSD8, RPS4Y1, SAT1, SELENOP, SERINC4, RBM6, COL11A2, TGFBR3, TXLNB, ZNF79, SACM1L, ZNF589, FADS2, STEAP2, VAMP4, PCYT2, CCNG1, ZNF106, KIT, PPL, SC5D, GSTM2, TMX1, ZEB1, GRIN3B, PPM1D, PTK2, PDCD4, BBC3, AKR1C2, IMMP2L, ANGPTL2, DCAF5, ZNF823, RLIG1, SGCZ, FABP3, GRK5, RAP2B, ARHGAP12, TRIM33, SPTSSA, PLEKHO2, PIAS1, TSC22D1, ZBTB33, CCDC6, FADS1, VPS4B, HLX, SYT7, SLC9A5, ZFTA, PHKB, RIDA, SERINC1, RIPK1, VPS8, IRAK1BP1, ITGA7, TMEM50B, ZNF221, PTCHD4, ZNF654, SULT1B1, PARP4, ZDHHC2, EIF1AY, SYCP3, ZFYVE9, HMGCS1, TP53INP1, PLD1, ZXDB, PCYOX1, GABBR2, PREPL, PCNP, SNX6, TMEM260, RRAD, TTC14, CNOT12, MTERF2, PYHIN1, IZUMO4, SLC9A9, SMARCA1, C21orf91, ATRX, CYP46A1, MTA3, MBP, PJA2, RSF1, CLCA2, SNX14, ETV7, LDLR, ZNF786, SLFN11, ZNF606, DDX50, SMARCA5, NISCH, PPAT, TMEM106B, SLC25A36, LYRM7, NUDT16, PCSK9, CCDC112, RDH5, MAN1A1, SH3BGRL, CAPN3, ASPH, CAND2, ZNF451, TM7SF2, EGLN1, RFPL4B, TMEM14A, ZNF337, TMEM178A, SMAD5, HAS2, LAMC2, MORC4, ASIC3, AGTR1, PLEKHG4, IQCC, ZNF879, SERINC3, ZNFX1, MSMO1, LPIN1, ST8SIA1, PTCH2, DDX3Y, ELL3, TMEFF1, SLC8B1, PDS5B, KAT2B, ARL6IP5, FKTN, NLGN4Y, ZNF121, RBM43, NRBP2, ZNF627, CCNL2, SMURF2, FMO1, TMEM178B, NR3C2, JMJD1C, XPC, TSPAN6, FDPS, APH1B, GGNBP2, ZRANB2, TRIM22, RBM25, ACACA, FAM162A, REEP3, GPER1, ZNF721, GDF11, RECK, PHKG1, NPHP3, FASN, CFB, MX1, LMBR1, ACVR1C, ACSS2, CLIC2, CYP51A1, REPS2, ZNF354B, FXR1, ZNF667, KDM5D, PER3, ZFY, AIF1L, PIK3C2B, SRGAP2, SEC31B, EDA2R, AK7, ARID4B, NLGN2, MAMDC4, PCDHGB3, FOCAD, CLK4, TMEM135, DUSP15, YIPF4, FGF12, SPTLC3, INSIG1, VAMP1, TMEM97, ZNF814, RELL1, SEC62, DOCK7, MAGT1, LNX1, URI1, ZNF675, ACER3, SLC25A46, DYNC2I1, AIDA, PIP4P2, C1orf54, LSS, FIBIN, DMD, TTPAL, LARP1B, POLR3G, CREBZF, MBNL1, BRICD5, PRKCE, WSB1, GRIN3A, CHIC1, AMY2B, ANXA3, BBS9, EIF4A2, PENK, TMED5, DHCR7, BRD10, BMPER, HSD17B7, LSAMP, DHX29, WFDC2, B4GAT1, ADH1B, USP48, SLC66A3, CD46
Column: 41467_2024_45535_MOESM4_ESM.xlsx-up_regulated-gene

Genes (5): IRF7, IFI27, TCN1, CNBP, IFI44
Column: 41467_2024_45535_MOESM5_ESM.xlsx-Figure_2-Unnamed_1

Genes (5): RIGI, CNBP, TCN1, IFI44, IRF7
Column: 41467_2024_45535_MOESM5_ESM.xlsx-Figure_6-Unnamed_18

Paper: PMC10879130
